Paper: PMC2970602
Source: Rummagene, which extracts columns of genes from supplementary tables. Genes are given as human symbols even where the study used another organism, and not in the table's order.

Column: 1477-7827-8-120.nxml--Gene
Caption: in both the GH and the NGH; however, FGF2 was not detectable (Tables 3, **4**)  Gene expression in the endometrium on Day 35 of gestationEGFEGFRFGF2FSTIGF1INHAINHBAINHBBTGFB1BMP3bBMP4BMP15ACVR1ACVR2ACVR2BTGFBR1BMPR1ABMPR1BBMPR2SMAD2
Genes (19): INHBB ACVR2B BMPR1B BMP4 ACVR1 FST TGFBR1 SMAD2 FGF2 EGFR BMPR2 IGF1 INHA TGFB1 BMP15 EGF BMPR1A ACVR2A INHBA
